Source: Rummagene, which extracts columns of genes from supplementary tables. Genes are given as human symbols even where the study used another organism, and not in the table's order.

Genes (675): LTB, IDO2, SIRPA, MS4A2, ALAS1, TLR2, IL18R1, ARG2, IRF7, CD46, FUT5, LILRA4, BCL3, TNFRSF14, JAK3, MALT1, KLRF2, TYK2, TBX21, CD53, C7, DDX50, ITGAX, STAT1, PLA2G2A, HSD11B1, CFB, HMGB2, CXCL11, S1PR1, GUSB, CAMP, ITLN1, TRAF2, ERCC3, ZEB1, IFIH1, PTAFR, ICAM2, CD28, IRAK2, PSMD7, ITGA5, SLAMF6, SHC1, PTGER2, IL18RAP, CD40, CD22, IKZF3, POU2F2, RIPK1, GZMA, CD68, CD3D, CD81, TGFBR2, ICOS, NUP107, MEF2D, ETS1, TNFSF13, PLAU, ADA, NFKBIZ, IL7, RPS6KA5, HDAC3, PDGFA, TGFB2, CCR4, IL15, TYROBP, IRF8, ATG16L1, CREB1, SERPING1, MSR1, SIGIRR, CD79B, HSPB1, S100A9, DEFA1, CARD9, AICDA, ITGAL, SYK, CUL9, STAT2, TLR4, TNFSF12, DEFB1, RIGI, STAT4, PTGFR, OAS1, NFKB1, TBK1, FLT1, LAIR1, ISG20, LAIR2, IKBKG, FN1, SLAMF1, SOCS3, LTBR, NLRP3, C3AR1, PLA2G6, MASP1, IL6R, FEZ1, CCRL2, TNFSF15, BST2, IRF1, CXCL9, RAC1, TBP, IRF4, CCL21, FCER1A, BID, GNLY, CCR10, PDCD1, TCF7, VSIR, CSF1R, IFNL1, ELK1, CTLA4, CTSC, CXCR4, POLR2A, KIR3DL2, MAP4K2, MME, TRAF5, CCL19, C1S, HAVCR2, PRF1, CCL17, PSMC2, GPI, ARG1, CASP1, ZBTB16, PECAM1, TNFRSF18, PTGER4, CCND3, CD5, IFNB1, HSH2D, BTLA, IFI44, NCAM1, LCK, ATG5, PLA2G4A, PSMB7, PPIA, OAZ1, NFATC2, IL13, IGF2R, MUC1, PAX5, USP9Y, TP53, GPR183, CD8B, LILRB2, TNFSF8, SRC, C1R, CR2, TICAM1, PTPN2, MAP2K6, TNFRSF1B, PTGIR, NOX1, PDCD1LG2, SH2D1A, GNB1, TNFSF14, SELL, BAX, NFATC4, XBP1, TIGIT, CD44, MRC1, TNFRSF11A, BATF, IKZF2, TREM2, IL17RA, TRADD, IL23R, NFATC3, SELPLG, ITGAM, SMAD5, TAP2, BCL10, CASP2, CCL22, IL22RA2, CD3G, G6PD, MAP2K4, CD99, IL10RA, HMGN1, MAP3K1, CLU, MMP9, CYSLTR2, ICOSLG, HIF1A, IRGC, MBP, MX2, LAMP3, CCL23, CCL26, IL33, CLEC6A, TNFRSF13B, ICAM3, TAPBP, CSF2RB, HDAC4, PSMB10, CD164, CCL1, GNAS, TNFSF4, LILRB3, OAS3, TSLP, KNG1, CISH, IRAK3, IL1RAP, CD38, THY1, EIF2AK2, IFNA2, BCL2, LAG3, ICAM1, MAPKAPK2, RUNX1, IL21, CFL1, IKZF1, IRF5, PRKCD, TGFB1, GATA3, C4A, ATF2, CHUK, FADD, LITAF, DEFB103A, CD96, TLR9, BCAP31, IKBKB, CCR2, CD82, ITGB1, CD48, PML, PTGS2, FCGR2A, CCL24, NOTCH1, ITGAE, DOCK9, IL4R, PRKCA, LTF, IL1RN, EGR2, CXCL3, LCP2, SMAD2, PDGFRB, TRIM39, RIPK2, KLRC3, ITGA4, ITGB2, TARP, IL17B, TIRAP, FKBP5, CD47, FXYD2, NOTCH2, MAP4K4, MS4A1, EWSR1, CXCL6, CD274, GTF3C1, MAP3K5, IL33R, ABCB1, CXCR6, MIF, FLT3LG, MYD88, MYL2, LTB4R2, TNFRSF4, CCL11, UBE2L3, CD59, GP1BB, ATM, GZMH, CFP, SYT17, PIK3C2G, CCL20, C2, KCNJ2, CCL7, RNASEL, FOXJ1, CD1D, TGFB3, VCAM1, CCL13, SMAD3, TWIST2, RRAD, OAS2, MEF2A, PTGS1, IFNGR2, CD3E, CR1, CD58, NR3C1, TNFRSF17, TLR1, NT5E, ABL1, DEFB4A, BLNK, TNF, CIITA, TNFRSF13C, CXCL8, IL10, CEBPB, KLRC1, ALOX5, IL19, EDNRB, TNFSF10, RAG1, IL21R, FCGR2B, CCL15, C1QBP, ATG10, IDO1, IL2RB, AREG, BAD, PSMB8, MAPKAPK5, POLR1G, SPP1, CCL18, HRAS, ARHGDIB, CD244, FYN, PDGFB, REPS1, CD80, LILRA2, CCL2, CD74, CASP10, PIGR, CD8A, TGFBR1, IL10RB, MAP2K1, IL12RB2, IL16, ZAP70, DPP4, BATF3, TRAF1, ATG12, MAVS, RAPGEF2, TAGAP, TGFBI, AHR, MAP3K9, RORC, IRAK4, IL18, C4B, IL2, CD86, MYC, CD9, TFRC, CCR5, ANP32B, MR1, CCL5, CCL3, PTPN22, IFI35, RTRAF, MAF, PRDM1, CD4, LY96, KEAP1, KIR3DL3, CRADD, CDKN1A, CD69, DUSP4, TLR6, RAF1, EOMES, CXCL10, PRKCB, STAT3, TNFAIP3, MKNK1, CCR3, DAXX, FASLG, MAFK, CD34, TAP1, HSPB2, CD79A, CD209, PTK2, TNFRSF9, IKBKE, LILRB5, IL1A, LIF, CEACAM6, MAFF, THBS1, IL12RB1, GZMK, CCL8, IL7R, LGALS3, FOXP3, CD160, SOCS1, HMGB1, BIRC2, C1QB, IFNGR1, PLAAT4, CCR6, CLEC4A, CLEC7A, PPP1R12B, ALOX15, IL2RG, PTPN6, MAP3K7, CD55, C3, BTK, RELB, CXCL13, CASP8, SLAMF7, CDH5, MAPK11, AKT3, TLR5, CYBB, KIT, CCR1, IL6ST, NFIL3, CD36, GZMB, LILRB1, ELP1, KLRB1, TUBB, FCER1G, FCAR, LILRA5, MAFG, FAS, IFIT3, IL1B, PSMB9, IRAK1, STAT6, IFITM1, CXCL12, IL36R, MCL1, EGR1, AGER, FCGRT, TOLLIP, IRF3, CD40LG, CTNNB1, F13A1, IL1R1, LILRA3, RHOA, FOS, ZNF205, PLAUR, XCR1, MAPK14, NOD2, IFI16, TAL1, IL23A, ABCF1, PSMB5, STAT5A, FCGR1A, MMP3, NOD1, LILRB4, CD24, CMA1, CXCR2, PYCARD, TRAF3, TLR3, ITLN2, CD27, NFKBIA, PTGDR2, XCL1, ATG7, IFNAR1, OASL, IFNAR2, CSF3, STAT5B, MX1, SIGLEC1, CFI, CD1E, IL11RA, TLR8, NFE2L2, B2M, UBB, NOS2, IL2RA, CDC42, CFH, PLCB1, TRAF6, TLR7, AIRE, SDHA, CMKLR1, PTGER1, CD7, BCL6, CYSLTR1, CD163, PTPRC, CD276, LEF1, CSF3R, SELE, CSF1, CASP3, TNFSF11, SKI, SMAD7, SLC2A1, NFKB2, MAPK1, MAP4K1, KLRG1, CEACAM3, PPARG, IL17F, PDCD2, ITGA6, RELA, NFATC1, GBP1, IL5RA, EIF2A, MAPK8, CD19, PTGER3, CXCL2, SMPD3, BCL2L1, C4BPA, DDIT3, CD6, GFI1, BCL2L11, KLRC2, CD1C, MAX, C1QA, JAK2, BORCS8, KLRD1, CEACAM1, TRAF4, APOE, MEF2C, TNFAIP6, IFIT2, ILF3, LIMK1, NCF4, HPRT1, TPSAB1, BLK, ROCK2, CD83, TCF4, ENTPD1, CTSS, JAK1, S100A8, STING1, CXCR3, CD247, IL1R2, CFD, GRB2, CCL4, KIR2DL4, GNAQ, APP, CCR7, IFIT1, TNFSF13B, CD14, HFE, KLRK1, JUN, IL13RA1, MAPK3, CD2
Column: ppat.1014716.s008.xlsx-DESeq_RB_Oral-Unnamed_0; ppat.1014716.s008.xlsx-DESeq_RB_Supp-Unnamed_0

Genes (664): TGFB2, NFKBIA, CXCL8, CMA1, RRAD, GPI, ENTPD1, LILRA5, TNFRSF11A, ATG7, DEFB1, CEACAM6, GBP1, REPS1, ICOS, CLU, PLA2G4A, CDKN1A, FADD, ICAM3, GATA3, MBP, SH2D1A, SERPING1, CEACAM1, IRF3, MCL1, IL11RA, SOCS1, NUP107, ISG20, OAZ1, NCR1, ITGAX, NFKBIZ, RIPK2, IL33R, TLR3, PECAM1, PYCARD, TLR1, HDAC4, C3, NOD2, TNFRSF13C, TP53, CTNNB1, MAVS, PTGER1, CLEC6A, ROCK2, ILF3, GNAS, FLT3LG, STING1, IL10RA, EWSR1, TNFSF13B, CD3E, S100A9, IFI35, CD27, PDGFA, IL19, IRF8, MEF2C, PRDM1, CD47, CARD9, MAF, MAPKAPK2, SIRPA, SELL, ETS1, ITLN2, TNFRSF9, TAP1, CASP10, LILRA3, LGALS3, CXCL12, PTK2, BCL2L1, TNFRSF4, SMAD7, PPARG, GUSB, AGER, CD69, KLRK1, IRF5, PRF1, MAPK14, KNG1, JUN, CCR7, TGFBR2, FCGR2B, PTPRC, FCGR1A, CXCL10, CCL26, IRAK3, CD7, GZMB, IFIT1, CD160, IRF1, PDCD1, LAIR2, IFNAR1, TLR8, CCL4, CFB, PTPN22, TNFSF13, PTPN2, CXCL5, KLRG1, IL7, C1QBP, IKBKE, TRAF6, ZBTB16, CD48, CXCL13, MASP2, CR1, RTRAF, ARHGDIB, FKBP5, CCL22, CFP, MAPK8, CIITA, CSF2RB, ATG16L1, TOLLIP, CDH5, MAP2K4, MX2, CCL20, LTF, PSMB8, IL21R, MAP4K4, CASP1, ABCF1, CSF3R, IL23A, CISH, IFIT3, GFI1, LILRA6, CD24, FYN, MSR1, SLAMF7, TGFBI, MAP2K1, BTLA, NOTCH2, CCL19, IL16, RELA, MAP4K1, KIT, BLNK, KEAP1, PML, CD244, IL15, HDAC3, TFRC, IFNL1, FEZ1, ABL1, TNF, ITGA2B, CD86, POU2F2, IL33, PIGR, MAX, IRF7, CD96, VSIR, ERCC3, CTSC, MAPK3, CD80, BCL6, GTF3C1, TNFSF15, IL17RA, SLAMF6, EDNRB, MAPK1, APOE, CYBB, FLT1, CCR1, BATF, NCF4, MKNK1, DDIT3, C4B, CD28, IFNB1, TLR5, SRC, CCL18, DPP4, TNFRSF17, CD83, DDX50, CD74, RAC1, DOCK9, NOTCH1, IGF2R, NFE2L2, EIF2A, C2, CXCR2, CRADD, LIMK1, TBX21, IFIH1, SLAMF1, LILRB4, MS4A1, CD274, CD36, LTB4R, TRIM39, ELP1, TNFAIP3, FAS, LTB, IL1R2, TRADD, PAX5, SHC1, TAP2, MAFG, CCL15, C1QB, TAL1, MAPK11, MME, MYC, FCGR2A, HMGN1, GRB2, STAT1, DAXX, ARG1, NOS2, CCL13, JAK3, GNLY, IL1R1, NFATC2, SKI, IL18R1, HAVCR2, CD53, CREB1, IFNGR2, C5, KLRC2, PSMB10, PSMC2, RAPGEF2, MIF, CYSLTR1, IFNAR2, TNFRSF13B, CD44, MAP2K6, CD163, FOS, CD1D, FCER1A, PTGER4, MEF2D, STAT4, KLRC1, CD8A, ABCB1, NFATC1, TBP, S100A8, PLAUR, PTGIR, CXCL9, HSPB1, IFITM1, CD2, TBK1, BATF3, ANP32B, MMP3, IL23R, THBS1, IFI44, BST2, PDGFRB, IL2, IL4R, IL21, BID, BCL2, CDC42, SPP1, PDGFB, LILRB5, LTB4R2, TNFSF4, SMAD2, CUL9, ATG5, CD22, IKZF2, CASP2, GNAQ, OAS3, IL2RB, IKBKG, CFH, HPRT1, CXCL3, PDCD2, IL17F, CD38, MR1, LCK, IRAK1, GZMK, RIPK1, KLRD1, HMGB2, CFI, LILRB3, CXCL11, BAX, POLR1G, IFNA2, SELPLG, CTSS, CD3G, PSMB9, STAT5A, ADA, IFNGR1, CCL11, CCL24, TLR2, IL6R, RPS6KA5, CMKLR1, C1S, POLR2A, IL7R, BORCS8, G6PD, EOMES, NT5E, RUNX1, TNFSF14, PDCD1LG2, ITGA4, IRF4, PTAFR, AHR, CASP3, AREG, ATG10, C9, CCL8, CYSLTR2, PTGDR2, SMAD5, CD99, MMP9, EGR1, PLAU, USP9Y, PTGS1, CD55, ALOX5, SIGLEC1, CLEC4A, FXYD2, TGFB3, CD19, IDO2, NOX1, JAK1, ZAP70, EGR2, CLEC7A, MUC1, SLC2A1, ATM, TLR9, TAPBP, IL1B, PLA2G2A, CHUK, STAT3, ITGB2, SYK, PSMB5, JAK2, IKBKB, MAFK, BCAP31, TYK2, CD58, NOD1, SDHA, KLRC3, ITGAE, CASP8, RHOA, CCND3, HSPB2, MAFF, CD5, LCP2, C6, OAS2, ITGB1, KIR3DL2, TRAF4, TNFRSF1B, NLRP3, IL2RG, PPP1R12B, CD79A, IL12RB1, CD1C, LTBR, CD79B, LILRA2, KLRF2, BTK, TREM2, BAD, PSMD7, PSMB7, TRAF5, DUSP4, CD82, CCL3, CD209, CTLA4, IL5, TAGAP, BLK, CR2, CFD, STAT5B, LIF, IL18, CD4, HMGB1, PLA2G6, TRAF1, FCGRT, TRAF2, STAT2, TNFSF18, TNFRSF14, NFATC4, MRC1, LY96, IL18RAP, CD40, PTGFR, NFIL3, PRKCB, GPR183, CXCR3, CCR3, CCL21, IL13RA1, RNASEL, MYD88, GZMA, CD3D, S1PR1, TLR6, MAP3K7, CCR6, XCL1, PIK3C2G, HSD11B1, CCL2, PLCB1, PTGS2, VTN, ATF2, NR3C1, CCL17, IFI16, CD9, SOCS3, CD8B, AKT3, TRAF3, UBE2L3, FN1, MAP4K2, OAS1, IL1RAP, FUT5, LILRB2, CCR5, DEFB4A, SMAD3, BIRC2, NFATC3, IRAK2, ITGA6, KLRF1, TNFSF10, MS4A2, ALAS1, TCF7, RORC, TARP, C8B, HRAS, HIF1A, STAT6, CXCL6, CD59, LAMP3, VCAM1, AICDA, LAIR1, APP, EBI3, TCF4, IL6ST, NFKB1, LITAF, UBB, TLR7, OXER1, ELK1, EIF2AK2, LILRB1, IKZF3, C4BPA, CSF1R, TYROBP, PRKCD, KLRB1, AIRE, ITGA5, CD6, RELB, ATG12, ZEB1, C3AR1, CSF1, GNB1, CFL1, NFKB2, TNFSF11, TPSAB1, FOXP3, C4A, ITGAM, MX1, IL12RB2, CCL23, ICAM1, ZNF205, ITLN1, MALT1, PPIA, CD46, NCAM1, PRKCA, CCR2, CD40LG, CCR10, CD34, IRAK4, B2M, C8A, CXCR4, IL5RA, LAG3, IL17B, MEF2A, CEBPB, CD68, XBP1, IFIT2, HSH2D, SIGIRR, CD81, CD276, ICAM2, IL2RA, CD164, TIGIT, LILRA4, FCER1G, BCL10, IKZF1, OASL, CD247, C7, RIGI, CCL7, MAP3K5, ICOSLG, TSLP, TUBB, THY1, PLAAT4, CXCR6, CAMP, CXCL2, BCL2L11, TICAM1, MAP3K1, IDO1, CCRL2, ITGAL, CEACAM3, SYT17, TNFSF8, TIRAP, HFE, BCL3, PTGER3, XCR1, CD14, TGFB1, FASLG, C1R, IL10RB, LEF1, C1QA, GZMH, MAPKAPK5, KCNJ2, TLR4, TGFBR1, TNFSF12, RAF1, CCR4, MASP1, PTPN6, CCL5, SMPD3
Column: ppat.1014716.s008.xlsx-DESeq_Jej_Oral-Unnamed_0; ppat.1014716.s008.xlsx-DESeq_Jej_Supp-Unnamed_0

Genes (173): TRAF5, CYBB, BCL2L1, SIGIRR, CR2, ISG20, CASP10, C1R, PPARG, GTF3C1, IKZF3, GUSB, CXCL9, MBP, EDNRB, PSMB9, CD1D, SOCS1, OAS1, CD4, CLEC4A, PSMB5, IFIH1, NFIL3, HDAC4, ATG12, RHOA, CD53, FN1, TLR8, GNAS, CD48, CFD, CD74, SRC, CD3G, IL18, RUNX1, ELP1, ANP32B, ZBTB16, EIF2A, MASP1, TNFAIP6, BCL6, CRADD, TICAM1, TARP, MAF, PECAM1, MS4A1, TBK1, BID, PLA2G2A, TRAF2, CXCL13, CD3D, ICAM1, IRF8, TRADD, RELA, C6, TRAF1, CCL5, FCGR2B, STING1, CD79B, CD8A, KLRC3, CLEC7A, PRKCB, CD96, CD209, DDX50, BST2, TRAF3, MAP2K4, EGR1, C3, MAVS, TOLLIP, CD40, PRDM1, S1PR1, FUT5, CCR6, CREB1, HMGB2, PTPN22, IFIT3, TUBB, RAF1, PPP1R12B, ZNF205, ATG5, IRF7, FLT3LG, CCL13, IFNAR2, IL21, LY96, TNFSF10, IFNGR2, LTF, MMP9, CD2, FLT1, CEBPB, CD99, PSMC2, TRAF6, CXCL10, AREG, C3AR1, FYN, ARG2, HPRT1, PPIA, MIF, CD82, FKBP5, CIITA, ATG10, SELPLG, ABL1, IL6ST, DPP4, LITAF, CD86, IRF1, TNFRSF14, CYSLTR1, NFATC2, MALT1, ZAP70, CD79A, TAP1, PDGFA, ABCB1, CCRL2, CD68, HRAS, MSR1, KLRD1, RIPK1, PTPN6, SMPD3, UBE2L3, RPS6KA5, VCAM1, CTSS, CXCR4, CTSC, IDO1, HMGN1, IFI35, FOS, EWSR1, ATG16L1, C1QB, MAPKAPK2, IL15, IFITM1, CTNNB1, LCP2, NOD1, MAPK1, PRKCD, BTLA, PAX5, SMAD7, RNASEL, ATG7
Column: ppat.1014716.s008.xlsx-HeatLFC-Unnamed_0

Paper: PMC13690236
